Paper: PMC10112888
Source: Rummagene, which extracts columns of genes from supplementary tables. Genes are given as human symbols even where the study used another organism, and not in the table's order.

Column: elife-80517-supp3.xlsx-Eroded_ST_to_LT_upstream_regs-2000-2021_QIAGEN_All_rights_reserved
Caption: significance, activation pattern, and relationship to GO terms. Full lists can be found in **Supplementary file 3**  Ingenuity Pathway Analysis data.10.6084/m9.figshare.19911583. Comprehensive output from IPA analyses for both Canonical Pathways and Upstream Regulators. Includes all terms with those that are statistically significant highlighted in red
Genes (67): ACOX1, ADORA2A, APOE, APP, AR, ARHGAP31, ATF4, ATN1, ATP5IF1, BDNF, BRAF, BRD2, CLOCK, CTNNB1, CYP27A1, DCX, DGCR8, DYSF, EIF2AK3, EIF4E2, ERBB2, ERBB3, F2, FEV, FMR1, FNDC5, GNMT, HDAC4, HNF4A, HOXA10, HTT, IDH1, IFNG, KRAS, LDB1, LMO2, MACROH2A1, MAP4K4, MAPT, MBD3, MKNK1, MYC, MYCN, OGA, PLAG1, PNPLA2, PPARA, PPARGC1A, PRKDC, PRL, PRMT1, PSEN1, PSEN2, RFX3, RTN4, SLC27A2, SNCA, SOD1, SOX2, SPDEF, TCF7L2, TCOF1, TGM2, TP53, UBA1, WNT3A, XBP1

Column: elife-80517-supp3.xlsx-OSvSS4I_pulldowns_upstream_regs-2000-2021_QIAGEN_All_rights_reserved
Genes (25): ACSL4, ADORA2A, AHR, ALKBH1, APP, BMAL1, CCR2, DAP3, FBXW7, HDAC1, LIF, LONP1, NEDD9, NEUROG3, NSUN3, PKM, PRMT1, RAC1, SERPINF1, SIRT3, SNCA, SOX2, TCF7L2, TWNK, WNT1

Column: elife-80517-supp3.xlsx-Separation_upstream_regs-2000-2021_QIAGEN_All_rights_reserved; elife-80517-supp3.xlsx-Separation_upstream_regs-Unnamed_8
Genes (93): ACSS2, ADAMTS18, AGT, AR, ARNT2, ATF4, BCKDK, BMP2, BMP4, BRD2, CBFA2T3, CDH11, COL18A1, COL5A1, CREB1, CREBBP, CTNNB1, CTSG, DIO3, DMP1, DYSF, EGR2, ELOVL5, EP300, F2, FEV, FGF10, FGF2, FGF8, FOXC2, FOXM1, GDF2, GMNN, HDAC4, HIF1A, HIF3A, IGF1, IKBKB, IKBKG, IKZF1, IL4, INSIG1, INSR, JAG1, JUN, KLF15, MAP2K1, MAP2K2, MAP4K4, MFSD2A, MKNK1, MRTFA, NFYA, NKX2-1, NR1H2, NR1H3, NR3C2, NRG1, NRG4, PDGFC, PNPLA2, PPARA, PPARD, PPARG, PRKAA2, PRL, PRMT1, RGS2, RXRA, S100A8, SCAP, SCX, SHH, SLC27A2, SMAD7, SOST, SOX2, SOX3, SP1, SREBF1, SYVN1, TCF7L2, TGFB1, TGFB2, TNF, TNFSF11, TP53, TP63, TRPC1, TSC2, USF2, VEGFA, WNT3A

Column: elife-80517-supp3.xlsx-Remain_paired_upstream_regs-2000-2021_QIAGEN_All_rights_reserved; elife-80517-supp3.xlsx-Remain_paired_upstream_regs-Unnamed_9
Genes (124): ACSS2, ADAMTS18, AGT, AKT1, AR, ARNT2, ATF4, BCKDK, BDNF, BMP2, BMP4, BMPR1A, BRD2, CAV1, CBFA2T3, CCN2, CDH11, CNR1, CNTF, COL18A1, COL5A1, CREB1, CREBBP, CTNNB1, CTSG, DIO3, DMP1, DSCAML1, DYSF, EGR2, ELOVL5, EP300, ERG, ESR1, F2, FEV, FGF10, FGF2, FGF8, FN1, FOXC2, FOXO4, GDF2, GMNN, GNA12, HDAC4, HGF, HIF1A, HIF3A, HNF4A, HRAS, IGF1, IKBKB, IKBKG, IKZF1, IL1B, IL4, IL6, INSIG1, INSR, JUN, KLF15, LIMS1, MAP2K1, MAP2K2, MAP4K4, MFSD2A, MKNK1, MRTFA, MRTFB, NFYA, NKX2-1, NME1, NOX4, NR1H2, NR1H3, NR3C2, NRG1, NRG4, NSUN6, OSM, PCYT1A, PDGFC, PGR, PNPLA2, PPARA, PPARD, PPARG, PRKAA1, PRKAA2, PRL, PRMT1, PSMB11, RASSF1, RGS2, ROR1, RXRA, S100A8, SCAP, SCX, SEL1L, SHH, SLC27A2, SMAD7, SNCA, SOX2, SOX3, SP1, SRC, SREBF1, SS18, SYVN1, TCF7L2, TGFB1, TGFB2, TNF, TNFSF11, TP53, TP63, TRPC1, TSC2, USF2, VEGFA, WNT3A
